Gene lists read by software from the paper's tables and supplementary files (Rummagene). Names were converted to human gene symbols, whatever the organism studied; row order is not kept.

Genes (9): E2F5, TNFRSF21, KIF23, HBP1, NAGK, PKD2, ZFYVE26, RBL2, SMAD4
Column: 10549_2019_5192_MOESM3_ESM.doc-0-Predicted_target_genes
Caption: Supplementary material 3 (DOC 30 KB)

Paper: PMC6548759
